Paper: PMC8568281
Source: Rummagene, which extracts columns of genes from supplementary tables. Genes are given as human symbols even where the study used another organism, and not in the table's order.

Column: pone.0254914.s012.docx-0-ORF_gene
Caption: nad4L, nad1-nad6, two rRNA genes (rrnL, rrnS) and 22 tRNA genes (Fig 2 and **S2 Table**)  Genes order and ORF features of the complete mitogenomes of Deroplatys truncate, D. lobate, A. chinensis, and Macromantis sp.(DOCX)  Click here for additional data file
Genes (13): MT-ND4L, MT-CO2, MT-ND2, MT-ND1, MT-ND5, MT-ND6, MT-ND4, MT-CYB, MT-ATP8, MT-CO1, MT-ND3, MT-ATP6, MT-CO3
